Paper: PMC5385296
Source: Rummagene, which extracts columns of genes from supplementary tables. Genes are given as human symbols even where the study used another organism, and not in the table's order.

Column: v1.xml-Table_1-DISCOVERY_DATASET
Genes (6): MPHOSPH10, ADGRG6, ANKRD36, TAS2R19, SERPINA1, ZNF519
